Paper: PMC5133631
Source: Rummagene, which extracts columns of genes from supplementary tables. Genes are given as human symbols even where the study used another organism, and not in the table's order.

Column: ncomms13507.nxml--Gene_symbol
Caption: between IBD cases (both CD and UC) and controls (symptomatic and healthy controls, Supplementary **Table 1**)  Top table of differentially methylated positions (DMPs) between inflammatory bowel disease (IBD) cases and controls in whole bloodRPS6KA2SBNO2VMP1TNFSF10BCL3ICA1
Genes (6): RPS6KA2 SBNO2 ICA1 BCL3 TNFSF10 VMP1
